Gene lists read by software from the paper's tables and supplementary files (Rummagene). Names were converted to human gene symbols, whatever the organism studied; row order is not kept.

Genes (103): INS, CYP1A2, CBLN3, GDF9, TPH2, BRPF1, ANO10, MCHR2, RAB3B, ANK2, HOXD13, TPT1, SLPI, NACA, PPIF, NDUFB9, ROCK2, EXPH5, SMO, VASP, FEZ1, TP73, GNA14, EXOC1, SELPLG, ARHGAP6, JUN, SNX6, CYP4F11, GET1, STK32A, DVL3, PAK4, SLCO2A1, FLOT1, PANK2, CRIPTO3, ACVR1C, ROBO1, TXNIP, AARS2, SYNE1, FBH1, OTC, OGT, MRPS6, TAF1D, GJB3, FZD2, NPAS1, CCL22, GNB5, TRIM68, GSTT2B, ATP6V1H, FBXL7, NCK2, NLGN4X, SNAP47, APBA1, AKT2, ARHGAP26, HTR2A, SERINC3, VAMP8, PSAP, WNT7B, CHRNA3, STAT1, HAX1, PISD, MAPK8IP3, MBD1, RANBP6, OR13C4, LRP4, ERC1, PNPO, HYAL1, GML, CAMK2A, AP1G2, CDK5RAP3, EPPK1, FRS2, OR14C36, VDR, NHP2, RIPK1, PITRM1, SEMA4G, CD1B, FNIP2, ILF3, CAV1, TBC1D9B, DNAJA1, PMM2, ADGRE1, FZD6, POLR3K, SMAD3, PLEKHG6
Column: pone.0200003.s006.txt--Unnamed_1079

Genes (102): XPO1, STX4, CDC23, IL7, ELK1, GADD45GIP1, P2RY2, NUMB, SLC23A3, SH3GLB1, MRPL41, ASPH, DST, GJB6, DNAAF5, NDUFAF5, CORO1B, VAPB, DAG1, HSPA8, NODAL, IFIT1, NUBP1, RB1, IL23A, ALS2CL, H4C6, NEFM, MMP12, FKBP1A, SOCS4, TNFRSF10C, EPHA4, EPB41, ADGRE1, ABCG4, PLCL1, CSAD, PDCD2, CDK5R2, PARD3, CD46, CPXM1, HINT2, OAS2, GNE, PHEX, RNF19A, ATG5, CHRDL1, LILRB1, KMT5A, FIG4, GNAI3, TOR1A, SLC2A12, CTNNA1, MAPK8, NEU1, SORL1, ZNF251, CBR4, OVOL1, GLRB, SPHK1, SSTR5, WNT1, PTRH2, CCL21, SMYD1, GPR4, FGF20, CBLN4, PIK3CB, NISCH, TOP2B, TRIM32, MPC2, YEATS2, CCL24, AURKB, MAVS, AP2A2, RASD1, EZR, CRIPTO, TRIM6, ZHX3, SIAH3, ADGRG2, CTNND1, CCPG1, JAK1, CFHR1, QSOX2, GABARAPL2, LOXL1, TNRC18, GLI2, SRC, KCNQ1, UNC13A
Column: pone.0200003.s006.txt--Unnamed_1080

Genes (98): AGRN, NDST1, DOC2B, ZNF43, MAP3K11, NDUFB1, AKAP9, SHH, CTSC, TMC8, CBX6, ADCY8, IL4, SLC29A1, CREBBP, FCRL5, VPS33B, RNF40, PAK3, SUPT4H1, SPRY3, SOX6, EHD1, TOMM6, COMT, RAPGEF2, ATF3, LGR5, NAP1L2, SSB, HIPK1, BMP4, PPARGC1A, STK4, CD58, PF4, ERBB3, ADCYAP1, PTCD3, GATA2, CHUK, LYN, RNF175, DOCK2, RAB14, DES, ACSL4, CNTROB, HSP90AA1, PTTG2, DFFB, CPOX, ACSF2, NOL3, ATP1B2, RALGDS, S100A9, NUP133, MKRN1, PAIP2B, PTPN5, KCNJ6, IL9R, ABCG8, KHK, GLS, SETMAR, MARK4, WIPI1, DTX1, MTA1, IL12A, GNAI2, RAB43, ARHGAP12, AMOT, COL5A1, RGPD5, PAX6, OR10S1, RUBCN, NCF4, NKX2-3, STMN4, TBC1D5, RPL28, EIF4A2, FKBP6, GNA13, HSBP1, CDKN1B, LGALS9, CPZ, PYGO1, COPS5, CASP5, CACNA1H, AGTRAP
Column: pone.0200003.s006.txt--Unnamed_1081

Genes (98): ADRB2, PRKCZ, FGF16, CCL26, SULT2A1, CAMK4, SKP1, CBX3, IL2, FOSL1, TMEM163, SPATA13, P2RX3, KSR1, ANTXR1, WRN, BAHD1, RAB3GAP2, LINGO2, KIF26A, NDUFAB1, ATP6V0A4, NUCB1, KRT9, HMGB2, MAPKAPK5, NR1D1, CATSPER3, MMP25, HCAR2, MYO1H, FGF19, CALM3, MBD1, CDK1, CYP46A1, SLC8A3, OR14C36, ERCC4, CLDN22, GOLGA6L9, ABCA7, GM2A, PLBD1, RASL11A, SCN11A, MIS18A, BAIAP2, MZB1, INCA1, SPRED2, RAB3A, CLPTM1, PRKN, RHBDD1, DDT, HSPD1, YRDC, NEK2, HSPA9, SLC25A32, CHSY1, PRKAG1, ANKRD27, MALT1, ALK, CHRM3, CCNB1IP1, LEP, EEF1A1, CXCR3, GABPB1, HIGD2A, PSME2, CPTP, DYNLL2, PIK3CD, CREB3L3, NUAK2, OR5B12, NCOA6, ADRA2C, FGB, SPIRE1, SLC12A1, NEDD4, TNK2, MAGOH, FZD2, SPHK2, VPS37A, DEPDC5, SFRP2, SEMA4C, SPINK1, OBP2A, CALR, ATP2A2
Column: pone.0200003.s006.txt--Unnamed_1082

Genes (101): LCT, GPD1, CCL15, ATRAID, TNS2, NBEAL2, FCN3, PSIP1, BCL2, BLOC1S6, IKBIP, ATF6B, MCFD2, CYP8B1, RGCC, AHCYL1, RPS4X, CACNB4, SAMM50, USP6NL, KCTD12, SPTBN5, CIMAP3, PRKAA2, AKAP5, NMUR2, RGS9, KCTD1, DIO3, PKDREJ, ANAPC16, IGF1R, COMP, STAR, CORO1B, TP73, ACKR3, CCL4L2, BRAF, TAOK1, TLK1, CHID1, SUN2, NELL1, RC3H1, NACA, ABCF1, SLC25A29, BMP10, USP36, AP2A2, PAIP1, SPAG5, IFIT3, EDAR, NKX1-1, HINT1, CTNNA1, ADRA1A, PSMA6, NGF, MAP3K7CL, TNFSF11, CRAT, TRIP10, GGA3, PLK1, DLG4, FGF10, DYNC2H1, OR51E1, SNCA, MX2, FNTB, NPNT, HHIP, MAOA, PRAMEF15, BCL2L2, ITGB1BP1, CACNG1, WHRN, C1S, ADAMTS7, ACTR2, AK8, CRY1, UHMK1, FSCN1, CBLB, NELFE, MYL2, NUP205, CXCL8, OR2A4, TMC8, UBE2K, SIX2, UBA52, KLB, OLFM2
Column: pone.0200003.s006.txt--Unnamed_1083

Genes (101): ACVR1B, DLG3, SELPLG, ULK1, RPS23, CD44, B4GALT4, KIT, FIG4, ATAT1, OSBPL8, SLC71A2, TRIM58, ARL2BP, ATG4C, ATP2A2, NACA, TCEA1, PLK5, MYBPC2, HSPH1, KIR3DL1, ACIN1, TBC1D3, UQCRFS1, HNRNPUL2, CEACAM16, CST9, EIF2AK1, KCNMA1, BTBD8, GATA1, FOXP3, TYRO3, GUCY1A2, DVL1, FLRT2, PSD3, CYP27B1, HTR1F, AIFM3, GSK3A, EIF3M, ABHD14B, ARFGEF3, PDE4D, LRRC26, MDM2, DNAJC6, PPIP5K1, FST, GPX3, ITCH, SRF, STAT6, SLC34A1, PPP4R2, MYO1F, EPHA3, CHAD, TBCD, ERCC6, HLTF, GYG2, GRIN3A, AKT2, LGALS8, CCHCR1, SEZ6, TBC1D14, RPS14, EIF5A2, SLC39A3, KLK7, FAM162A, GOLPH3L, DARS2, PLA2G2E, FGF9, FLOT1, FOXO3, COL25A1, AWAT1, LGALS9, SNCA, XPO1, GCGR, TFAM, USP4, SLC61A1, METTL21A, EXPH5, TPX2, BMP7, NECAB3, NOTCH4, UBE2D3, TBC1D7, NME1, RPS28, CDK5R1
Column: pone.0200003.s006.txt--Unnamed_1084

Genes (99): DNAJB11, RACGAP1, NPFFR1, CATSPER2, PAX4, AGPAT3, TMED5, HGSNAT, BRAP, GRB2, ZC3H3, SYNE3, PPP1R15A, NLRP2B, PSMC6, TBC1D17, EPHA4, COX11, ATP10D, STRN3, EIF4A3, CALHM1, COL1A1, SLC5A2, KLRC4-KLRK1, MTX2, PTK2, HES1, OR10A7, NRG3, TENT4B, ZSWIM1, CCS, STIM1, CDC42, STATH, JUP, JAK2, BTF3, PRKACA, ZP3, MC1R, SYT16, UBXN2A, ZFPM1, C3, DSE, ISG15, DERL3, SLC25A1, DMTN, GSDME, PRDX3, SUSD4, TFAP2C, MYRIP, EIF4EBP2, RO60, NAPB, PSMA2, PTHLH, PHB2, TGFB2, ENPP4, SLC17A6, DPYSL4, IGFBP3, NEUROD4, ANAPC5, PTDSS2, ZNF268, CLEC4A, LMCD1, SMPD1, MRPS28, OLIG3, NLRC4, EXOC3L1, MERTK, NT5C2, ZHX3, FASLG, GDF10, CEP350, SCG5, SH3GLB1, PPP1R3G, GTF2H2, DEFB107B, CA2, FAF2, CLSTN1, TIMP2, ATP2B2, SLC26A6, NAP1L2, GSX1, KCNN4, SFTPB
Column: pone.0200003.s006.txt--Unnamed_1085

Genes (99): GDNF, WNK3, OR5A2, BARD1, CA12, FIBIN, RAP1B, PDCD6IP, ATP6V1D, GPX5, EPB41L5, RAB37, SRPK3, NFE2L2, PLA2G6, GUCA1A, ALG10B, RFFL, FGF16, FCER1G, AGGF1, APOBEC3C, CSRP3, NMT1, CPNE9, DHFR, MIXL1, MOB2, BTK, NR0B2, RGS6, EMP2, RPS3, GATA6, MYO7A, MAP3K1, RANBP9, SLC6A1, IRF5, SHC2, CRCP, KLF10, DNM1L, LGALS3BP, B4GALT2, JAK3, KCNN2, JAZF1, PITX2, CCL2, PRSS3, DUSP8, FNBP1L, DMD, IRF3, UTP20, PDXP, SHANK2, TBR1, PLD6, OPRL1, ABCC9, RPN2, H3C3, NIT2, GAST, TNFRSF4, RNF125, FN1, PDGFRA, GSTZ1, PDCD10, ABL1, CNOT9, CSN2, RPS8, ATP2B2, S100A9, CHMP4C, RASA3, TRIM63, TAF1L, OR5L2, INTS13, PIGU, CREB3L4, SLC16A1, NDRG4, FFAR2, CCT6A, FGA, MEX3D, SENP2, P2RX7, RPS27A, ZC3H12A, HEY1, CCL26, HRAS
Column: pone.0200003.s006.txt--Unnamed_1086

Genes (98): POFUT1, CHMP4B, PUM1, SLC50A1, RIGI, DRP2, C1QL4, RAB11FIP2, YWHAB, OR8U1, EPHA7, LST1, SMAD1, KIT, GOT1, DRD1, ASGR2, PANK4, CYLC2, MBTD1, DGCR8, CD40, HEY2, TRIM23, GMFB, CHST7, NFYB, EPHB3, RAB36, KLKB1, RBSN, MAP3K14, RAD51, FOXG1, DPAGT1, MAPKAPK3, NASP, KCNK1, PAQR3, KEAP1, HSPA1L, APLN, SKP1, USP10, RABIF, SLC25A41, CXCL5, UBE2D1, ARRB2, SIPA1, GAD2, SUV39H1, HDAC3, APOA1, CEP55, OSR2, TSPO, ADCK1, LYN, ARFGAP2, CCL24, STAP1, UBAC2, LACRT, PDK4, HSPBP1, CCR2, GABRA6, HORMAD1, ABCB8, ADNP2, GRIA4, TWIST1, SPNS2, PARP16, DGKZ, PSMD8, TRADD, SELENOS, ATG14, CCDC62, RPL12, ELAVL4, CNOT4, NRK, HOXA2, MMP13, IFNW1, MAPK8IP2, ANO3, TLR6, IL17F, KLC1, SLC7A9, MAPK3, FUBP1, ERGIC1, CANX
Column: pone.0200003.s006.txt--Unnamed_1087

Genes (100): RBX1, USH1C, AGTR2, SLC9A7, PDHA2, RITA1, UHRF1, SEMA4A, TXNDC5, GPLD1, ALDOB, CGB1, PON3, FRY, SMPDL3A, GABRG3, SNX8, ARRB1, XRCC6, PTAFR, SELENON, HSPD1, ADPRH, RGS3, ZNF175, ENDOU, FAS, OR1E1, IL6ST, RORA, MACROH2A1, CCN2, PLCG1, PRKCI, HTR1B, AARS2, VCL, MASTL, FGF4, LRTM1, SPATA13, LILRB2, LTBP4, SFT2D1, TCEAL1, FHL2, KDM5B, DCTD, MT3, IK, LSM4, BCL10, BHLHE40, TLR4, KCNB1, PHOSPHO2, PF4V1, RANBP1, TMED2, PPP1R15A, ATP6V1B1, FOXK2, SPACA1, NEIL2, NELFE, PTCD3, DACT3, ERAP1, CIB1, PXDN, PAK3, P2RX7, F2RL1, ZNF703, PIK3R4, UBE2H, AP1S2, RPUSD3, SPN, USP1, OR2T2, CASP8AP2, NSMCE1, OSR1, TMPRSS3, EIF1, SLC49A3, JAKMIP2, IL3, HLA-DPA1, LAMC1, NPRL3, EREG, YWHAE, UBE2K, IHH, CEP85, KCNH2, ANAPC4, ETV2
Column: pone.0200003.s006.txt--Unnamed_1088

Genes (99): CD58, NCS1, KDM2B, SMARCB1, VSIR, ACOXL, TLR9, MRPL14, TCHP, F3, INHA, HBA1, HTR3B, NLRP12, PTPN1, KNG1, TCF7L2, TGFA, CDH2, NIF3L1, PEX3, MAL, LYST, NR5A2, GYPC, RHBDD1, SLC22A2, MIEF1, FSHR, RAP2A, SOD1, IFNE, OR4M2, FAAP24, DAPK1, KLRF2, NPPB, RPTOR, RPN2, POU5F1, G3BP1, BASP1, ACSM3, CHP2, PGAM5, DOCK7, TNF, CELF6, SYN3, MTM1, TSHZ3, BCOR, PRELID3A, SLIT2, TRIP10, C4A, MELK, SYCP2, IQGAP1, NDUFS8, ADAMTSL5, MDFIC, RBM24, RBM19, C1QTNF1, BTAF1, IRF7, MSC, TP53INP1, HTR6, ECI1, OGT, RPGR, NPC1, TCEANC, PLCG2, CEP89, RNF185, TMC2, ANTXR1, MBIP, LPO, ZGPAT, SOD2, ILK, PRKACB, CACNB2, IFT140, RXFP2, GABARAP, OR6K3, GCLC, TFG, FOXA1, GNPAT, SLC39A6, APLN, GNAO1, TRIM25
Column: pone.0200003.s006.txt--Unnamed_1089

Genes (99): KCNS1, SSBP3, RPL10, PTF1A, CEACAM1, MAPK1, NR1H3, ZEB2, CD40, STAT3, PHAX, SLC25A10, GGH, SLC40A1, NDUFV1, MRPL3, ZP2, NELFB, NTRK1, SOD3, DNM1L, CPA1, GRIK5, CDC37, C2CD5, GPR17, ANGPT4, IL6R, PF4V1, NLRP2B, YWHAH, RPS6KB1, C3AR1, PLCB4, IFIT3, KIF13B, NCK2, DENND4C, DHFR, P4HA3, BTN2A2, NR5A1, PDZD11, ID4, ALDOB, MFSD2A, ADRA2A, APBB1, NAALADL1, PCID2, IL31RA, AUP1, MSX1, KIF21A, NRG4, PADI3, DND1, NPW, RNF135, GHRL, AKAP8, CCR8, AP2B1, PTGER3, WDR70, FPR2, TGFBR1, STX5, APC2, VNN1, OR10J5, SIX1, PDCD5, HSPA6, KIF25, TREH, NUMB, PCGF1, TRIM27, VCP, TCF7L2, PARP12, TBX10, UAP1, GBA1, SLC25A11, CD79B, EIF2A, CYP27B1, NOS1, TCTN1, RGPD8, IFNB1, P2RX5, GGT7, HOXC11, TRAPPC5, PLPP3, DRD3
Column: pone.0200003.s006.txt--Unnamed_1090

Genes (100): CASP2, SOCS3, KIF20B, OR5F1, NEK9, TERF1, OR52N2, FGF3, RPF2, DBI, CHP2, CPXM2, LTA4H, TXN, UIMC1, HAVCR2, DRC4, IRF4, HNF1B, UBR2, BMP3, CPE, F12, CHRD, CTDSP1, COX8C, HTR6, FHL5, DDX21, ID1, SMAD4, MYDGF, MFF, MAPK1, COL9A2, PRKD1, CHML, PIBF1, KCNA2, MTARC2, GPM6B, NDUFS3, EP300, OPN1MW, HSP90AA1, SDCBP, RPS6KA4, TRAIP, DDX1, REL, EXOC8, PTCH1, BMERB1, TLE1, IL17RC, RGL2, TNFRSF19, MTPAP, NECTIN1, CTSG, ATF1, CCL28, CNIH1, ARC, MYO6, PPP2R5A, SH2B2, LRAT, H2BC18, SCGB3A2, ARIH1, GP6, RAN, ATP5MC3, TNFRSF10B, RAP2B, AZU1, NGF, MLLT10, S1PR1, ZBED3, ARHGEF38, UBE2N, SQSTM1, VDAC1, SNX2, YWHAH, GHRH, NR4A3, ENPP1, TPCN1, APOBEC3F, KCND3, GYS2, ARL6IP5, EDNRA, GRIK2, QSOX1, GTF2H3, ST3GAL3
Column: pone.0200003.s006.txt--Unnamed_1091

Genes (97): IL12B, SHC1, MYOC, VPS4B, SIGMAR1, PADI3, GNPTAB, NOS2, LCK, BTN3A1, ISG20, BAK1, TMEM59L, ESYT3, PPT1, CHMP2B, GPR18, RPL9, SHROOM1, UBA6, ATP13A5, FXR2, FBXL15, DAGLA, ADA2, SLC27A5, SPMAP2, STAT5B, CHD4, RBM14, H4C2, SDF4, G6PC1, CYP4F11, MAP9, TIMM21, GDI1, KISS1, RASAL2, SNX1, LRRC4C, CALCOCO2, SIVA1, IFNA1, NMU, GANAB, UBE2D4, HHEX, HFE, NFE2, HOXA9, CYP27B1, KATNA1, TGFB3, CYB5A, FABP1, SEMA5B, HUS1, KYNU, F10, ABLIM2, AQP11, KIF26B, GAS6, KIF19, KIF20B, RGS19, CARMIL1, CERKL, PAK6, ATG3, GBA1, EML1, MMP24, ARHGEF3, CD86, NKAIN2, OR52I1, IL36R, GPR142, GOLGA2, PPP3CB, H2AZ1, PDE4D, MC3R, TEAD3, CD14, PRKN, HEYL, MPV17L, EPHB3, ZMIZ1, PACSIN1, KCNA2, OR11A1, SH3TC2, MEPE
Column: pone.0200003.s006.txt--Unnamed_1092

Genes (98): FFAR2, ITPKB, UBA52, S100A9, CIRBP, JDP2, COA1, NEO1, CMSS1, EPHA2, PROC, CHRNA7, GPRC5B, BACE1, HID1, DTX1, EGFR, PPP1R14C, RPS5, RASGEF1A, SCARB1, OPRPN, FBXO38, AGRN, PSMC5, PLEKHF1, PROS1, SETD7, CNIH1, CNIH2, RAMP1, DDX5, BANK1, DDX25, RPL31, CSNK1E, TWF2, RABL2B, SYMPK, CLASP2, REEP2, ENDOG, LHPP, IPO11, OTOR, DDX60, HMG20A, ARHGAP25, NOXA1, C1QBP, KNSTRN, TUT4, SLIT2, VEGFA, NAIP, FOXO1, MITD1, CALM1, ATRX, DERL1, PRKAG3, FAM50A, YWHAH, PROKR2, OR4F15, NDFIP1, NKX6-1, MCOLN1, OCSTAMP, LPIN1, SCNN1B, PCDH7, CDC6, PANX2, SNX6, XCL2, ABCA4, SMARCC2, CLSTN1, IRAK2, BACH2, ST3GAL3, CAMK2A, ARHGAP45, AGBL2, STAT3, FRS2, ACOX1, KIR3DL1, IL4, ATG5, KLK3, ADAT2, ALAD, GRK7, EGF, CTNS, PTGER4
Column: pone.0200003.s006.txt--Unnamed_1093

Genes (99): BRCA1, RUVBL2, TNFRSF10A, TRPV4, UBR5, CSRNP2, GRIN2B, DNASE2B, RAP1GAP2, TNFRSF10B, PIK3R2, NF1, FOXD1, CCKBR, RAB1A, APOA4, CCDC88A, NPHP4, CEP152, EEFSEC, RAB3A, DEPDC5, ACAD11, ANAPC7, SNAP29, PTK2B, ELOB, MNS1, CFLAR, AP4S1, CCL5, CORO1A, RORB, MALL, TGFB1, DEFB126, CHRM3, PPP1R16B, CREBRF, NEK9, AGTR1, ERP29, BMPR1B, SLC6A11, CD38, VEGFA, PRR16, AHCYL1, IL17F, GDF1, DYNC1H1, COL4A4, DCTD, PTGER2, NLGN4X, ZWILCH, RNF111, MTA2, PPARG, HMOX1, TAS2R39, IFNA16, GNPAT, SLC27A4, CDKN1A, FGF1, S100A13, CLU, ELOVL4, NCK2, VIL1, TREM1, EZH2, FN1, SLC22A31, DPYSL4, PTMS, MIA2, RNF10, ASIC5, MRPL14, TEAD1, PSG2, DCP1A, EXOC5, OSMR, CTSD, EIF3C, HDAC6, KLRB1, RNF41, CPLANE2, DAB2IP, TTR, CHST3, SETDB2, APCS, MMP9, SLC37A4
Column: pone.0200003.s006.txt--Unnamed_1094

Genes (99): ARFIP1, SENP1, NEXN, PHIP, OR4D9, POLA1, NPM1, HK1, FEM1B, HCCS, IFNL2, DDX28, CCNT1, SLC7A3, CD80, ADIPOR2, VCP, PRKCB, ADCY10, PILRB, NDRG1, GOT1, KIF20A, DRC7, MRPS2, LPAR1, BBS2, GLRA2, DAXX, RALGPS2, SSNA1, STMN3, STOX1, KDM1B, SLC19A3, MTF2, SYNDIG1, ABL1, JUND, PENK, TP73, S100B, LTN1, FOXP3, A2M, HLA-DRB1, DVL1, HMGXB3, TGFA, ATP2A2, USP16, PFKP, BRCA2, CLDN5, FNBP1, TBX6, SH3KBP1, ASIC1, TBL1XR1, TBX3, CREB3, UBE2O, LILRB3, EAPP, KIF3B, MYDGF, DGKZ, MYC, PDPK1, IFT54, CADM2, PDK4, DNM1, GPI, MSTN, HRH3, NINL, IL2, SELE, CASP2, ADAMTS20, COX7B2, PSMC2, RAMP2, GRK5, TIMP1, BMP8A, PDZK1, NALCN, PPFIA1, CTDP1, TBPL1, NUP54, PDILT, F2, KRT17, TOR1A, ZNF641, BAIAP2L2
Column: pone.0200003.s006.txt--Unnamed_1095

Genes (99): SETD2, PIK3R1, ECPAS, OR52E2, H2BC1, IRF4, ZBED8, GFRA2, ZCCHC2, LIPC, DUOXA1, SNRPF, ACSF3, TBC1D4, RUNX1T1, MAPKAPK2, PSMD6, RTN2, RPH3A, PSMB5, AQP2, FUCA2, BCL2, CALU, AKAP11, INHBA, MAPK8IP2, AKAP5, MAP3K19, TBX19, TBX1, ADCYAP1R1, ACAD10, MOS, OR5B3, LRRK2, PHF23, DAOA, TBC1D1, GNA15, RHO, VAT1, CYP7A1, VCAM1, RAD51, DHCR24, EID1, KLC2, HLA-DOB, PSMA1, PPP4R4, XDH, SLC51A, P3H3, DHFR, PTPA, RTEL1, ITGA3, NIPAL1, CELF3, GDF10, ARHGAP30, RPS19, CENPN, GPM6A, NOG, MTCL3, APOB, CCNQ, DPP4, UBASH3B, SKIC8, RBM22, GRIK2, HNRNPH3, DCDC2, YEATS4, SLC26A7, NPC1, TRIM31, DLX1, KCNC2, NTS, NIBAN1, ITPKB, FGB, TTC19, GHRL, CRIPTO, DDX41, MAP3K12, APOBEC3B, SLC16A3, NEUROD4, GJA5, USPL1, BLOC1S1, CLIC5, UGT8
Column: pone.0200003.s006.txt--Unnamed_1096

Genes (97): GRM8, HAP1, MIF, RPA1, MDH1, CBX1, MAP10, TYRO3, AP3M2, FZD10, APOBEC3A, GUCY2F, GBA1, CST4, EPN2, LRRC10, GNA13, ARF1, EPO, ZCCHC17, RAB5C, GAP43, ANK3, ISL1, CORO1A, TRAF6, ZNF208, IL12B, CLTB, FES, OPN3, ATP1B1, PSMD8, PURA, FUS, SGK2, NKIRAS2, SYN1, PSD, CTSL, FGA, ALOX15B, CD84, NUDT16, CDS2, EIF4H, DENND6A, PPP1R15A, CHRNA10, KCNA6, SRP9, CAT, SDHAF4, SYNJ2, PFKFB3, LRRTM3, MMS19, MCCC1, SIGMAR1, MLXIPL, GRXCR1, DLC1, ZFYVE9, CAMK2D, ZFPM1, MSRB2, CSF1R, UMOD, IL4, JUND, TNFSF11, CTH, BCL6B, P2RX1, TBC1D26, TBK1, SLC8A3, CSK, FADD, LMAN2, FSTL3, TNFRSF1A, PIGW, RNF126, CD1E, FBXO9, NKX2-5, NKX6-2, AMOT, NPS, TAF4, RGS14, PTK2, OPN1SW, APOA1, GJB2, CDK4
Column: pone.0200003.s006.txt--Unnamed_1097

Genes (98): QDPR, TRIM33, ARHGEF7, AKAP13, CYP2J2, SLC26A2, ACTL7B, CTDSP1, CBL, SYT8, S100B, FABP2, MTM1, CRB1, COL6A2, SUPT6H, AOC3, CSNK1G1, VCAN, SIK1, CHRM1, RALBP1, PIKFYVE, COG5, JUN, ATP1A2, URAD, PER2, RB1CC1, TRAPPC3, FKBP4, LINGO2, CUL3, OR13C5, ACVR2A, RBP4, MISP, TGFBI, MRPS18C, YTHDF2, XCL1, BARX2, SYNJ2, PRAME, PLA2G4F, NME2, SEC24A, SLC25A3, SIGLEC15, AURKA, SLC37A3, CBR4, WDR36, FZD1, TBC1D14, SMC5, FAS, OR56B4, TAS2R42, NRP1, SORT1, PARP1, DNM1, OR5D13, YBX3, ATP6V0D1, ADPRM, VLDLR, PLN, CACNG3, PGF, ARF1, PGLYRP3, TNFRSF6B, CNOT4, CALM2, CCL5, OR2T11, KCNQ1, NPEPPS, FGF8, TRPM4, SCRT2, GUCA1B, EEA1, RPS17, GUCY2F, SLF1, UBC, GPR158, TNIK, PTGER3, ATP4B, AKAP8, SCIMP, OFD1, PERP, CHST5
Column: pone.0200003.s006.txt--Unnamed_1098

Genes (98): BCR, GOLT1B, YWHAG, ATOH1, HMOX1, SNPH, RNPS1, JAK2, ANO9, TGFA, PON3, SLC22A25, DAPK2, RHBDD1, OAZ1, APOB, APOC3, PSMB10, KIDINS220, PAQR8, JAG1, PTBP2, CCT5, ADAM17, NARS2, DEFA1, MINPP1, BHLHE23, PGP, TMBIM6, TTK, SERPINF2, ATP6V0E2, USP22, ARF1, OR2W1, AFMID, SNX18, NPY1R, TRNP1, MUL1, CHD3, CBX4, PTPRF, CEBPB, DZIP3, TSPYL6, PUDP, DEPDC1, RASA2, MAPKAPK5, CD226, EIF2B5, TRAF3, NRAS, FADS1, ABCC10, OPN1MW2, RABEP1, ANK3, HLA-DRB4, SRP14, CHID1, XAF1, TRAF6, FZD6, ADCY10, ANKFY1, CDC42, RICTOR, TPPP3, NUP85, CCL23, OR8J1, ALOX15B, RBPJ, ERBB4, CREBBP, UBE2V2, IFNG, TRIM2, INHBA, SLC4A9, GDF3, PTAFR, TPST1, IRF3, FZD10, PLA2G6, HTR2B, CRADD, CCL3, PREX1, WNT3A, MAFG, MECOM, ACTN4, TWF1
Column: pone.0200003.s006.txt--Unnamed_1099

Genes (96): AP2B1, DLG1, TOB2, ALOX5AP, PHF21A, APOE, HNRNPC, CTR9, PLA2G2A, HAX1, RPS6KA2, SLC44A3, OR9A4, MRPL15, TRPM7, TAB2, DPP4, KIF21B, RIMKLB, EIF5A, RAPGEF3, CD81, PPARG, GRXCR1, S100P, IFIT3, CCND3, NEUROD1, F2RL1, TBL1X, DERL2, IMPACT, DNAJA3, MEGF8, B3GNT2, H4C4, HILPDA, FBP1, KCNJ5, MOSPD1, CDH1, TLR8, SEC13, FGF9, RTEL1, CPOX, RARB, ZXDC, IL20RB, CLIP3, RALGPS1, TRIM5, MAP2K3, RBP4, MKRN2, PGLYRP4, ELANE, QPRT, SIRT1, BMAL1, TENM2, SGK3, RAF1, MAP2K1, LRP2, POU4F2, PRKCQ, CAPN2, BCL2L10, ZEB1, OR5J2, NRN1L, MYH13, RAB7B, MUL1, RNASE3, PTK2, RENBP, GEM, HAUS3, RAP2C, DNTTIP2, GCNT3, TENM1, JAM3, FABP1, TLR6, SQLE, ANGPT2, RPL35, SNCA, PBXIP1, NIBAN2, IL18R1, IL27, CPQ
Column: pone.0200003.s006.txt--Unnamed_1100

Genes (97): SUPV3L1, SCN4A, KCNJ11, LYN, NFKB1, INHBA, MAPK11, TRIM38, OR5H2, OR4E1, DUSP11, RHOA, TXN, YWHAE, FRZB, PAEP, DGAT2, VLDLR, CBFA2T2, IGHMBP2, CIZ1, OXCT2, CDK12, FGF14, PIM1, MYADM, DDX42, FLI1, TNFRSF17, SBDS, KCNJ2, LMTK3, NOP14, PTK2B, SNW1, PPP5C, SLC8A1, RPL34, ARL6IP1, PTPN5, SOX1, LRP5, SNAI2, CHRNA5, NDUFAF4, ECT2, LAX1, HNRNPK, TSC22D4, ABCG1, FARSA, HYAL2, ARHGEF2, STK26, EPHA8, MRPL11, IL10, PICALM, PRCP, CFP, STX12, NFAM1, ZBTB7A, RAX, LPIN2, SOD1, TPCN1, SLC7A5, HYAL3, FAM168B, PNPO, JSRP1, LATS2, SVIP, ATP6V1B1, SMARCAL1, TUFM, TRIM22, ANKRD1, CLSTN2, POLD2, SMARCA5, RAB6C, TIMM17B, SLC30A5, VAMP4, ITGB3, CDC16, IL33, EDNRA, BFAR, IL23A, NHERF2, NDUFAF2, APC2, SAA1, RNF121
Column: pone.0200003.s006.txt--Unnamed_1101

Genes (95): NAPA, FXN, ZKSCAN3, SNTG1, SLU7, ICAM1, PPARD, ZC3H3, HVCN1, CDKN2A, CACNG4, CATSPER1, LTC4S, F7, DVL1, RAC2, SCN5A, NDUFS4, DNMT3B, MRPL4, INHA, ISL1, TPM1, INSM1, VAX1, TUBA1A, CAMK2A, LITAF, TAS2R20, SYCE3, PRLR, GCK, B3GALNT1, JAG2, ERC2, UNC5C, PRDX6, NAXE, TONSL, C5, ARHGEF2, SCGB1D1, SCN1A, MYL12B, NPNT, FGF23, PML, AOX1, FGF10, NHERF1, SDHAF3, PLEK, EIF2AK3, SHARPIN, NDUFS1, DUSP1, KIR3DS1, SRCIN1, ZNF717, KIRREL1, GOLGA2, CALCR, TRAF7, COL6A2, ICA1, SART3, FGFR3, MPL, FMN2, DDI2, SHCBP1, MTA1, ACTBL2, CYP2A6, FPR3, MAPK13, NFKBIB, NRXN1, SRPX, FGF16, AMY2A, SARNP, AGBL3, LEFTY1, UHRF1, RACK1, APOE, PECR, CSK, HOXA5, PAM, SHISA5, NDUFA7, OSCP1, MARCKS
Column: pone.0200003.s006.txt--Unnamed_1102

Genes (97): ANKRD13C, KIT, RAB35, CCDC38, NECTIN1, PPP1R8, PSMA1, SLC17A3, KLF13, IKBKG, S100A9, COLQ, MEI1, SLC16A13, GPN3, CDKN2C, CD4, TRAT1, PTPA, PRMT8, KLF3, MTMR3, FFAR3, FSTL3, PSMC5, IFRD1, MMP14, SLC52A2, INSL3, KAT5, ITGB1, SLC38A7, CCL2, RRAGB, CASP7, SLC2A1, PPP2R3B, RFPL4B, AGFG2, TRIM28, HNF1A, CALR, PCNA, DND1, CNTFR, WNT5A, ADCYAP1, AR, PSMB8, AURKC, ACVR1, FLNA, RAB14, PTGER4, TCF25, CDK11B, OR11H2, SOX9, CHST15, MTMR2, GDF15, OR5D18, IFT57, SH3BP4, PACSIN2, IRAK1, BCL2, AVPR1B, DHCR24, SLC66A1, MMD, SPTA1, SLC27A2, CNOT1, SBK3, RND2, SRSF6, TIMP2, ANK3, ITGB2, LRRK1, PPA2, OR2A25, ATG16L1, TMEM50A, KCTD11, IGF2, NHLH1, UMOD, DDB1, KLRK1, FST, C11orf68, PRKACB, DPT, CALCA, PNKD
Column: pone.0200003.s006.txt--Unnamed_1103

Genes (97): SYPL2, MTMR6, SQOR, PNP, EPHX1, BCL9L, MDM4, HOXA10, NAP1L3, HEATR1, SHC1, RALGAPB, PLEKHH2, PEMT, CEP78, VAMP7, ENO3, TCF20, TCIRG1, MITF, CDKN1B, STOML2, NPM1, IL15, OPRK1, NUMBL, AP3S1, INSRR, RAB15, ATP6V0C, BLOC1S1, SPRY3, PLA2G6, GPER1, PDGFRA, DUX4, CD14, BCL3, EIF4E, SLC9A6, ADRB2, CCN1, RGS20, RUNDC1, OR5K2, CCL13, EIF4G2, HFE, PSMD4, PRAMEF12, OR6P1, KCNE3, CXCL12, UMPS, OR5D14, SCRIB, HDAC6, AZU1, SMPD1, OR8A1, EDN1, IFNA5, PDE5A, ARHGAP8, TNFRSF14, NBAS, FOXO3, PSMA3, MRPL54, PDCD10, KIF26A, POLDIP3, CAPZB, MARCKS, FGFR4, DACT3, ADAM8, DGKB, TIE1, CRHR2, GPR158, SERPING1, TRIP6, GCHFR, SHROOM1, ADRA2A, IDE, CYB5A, ACSM1, SSTR4, TRAPPC1, ANXA4, P2RX7, ARAP3, ESR2, DNAH8, PLLP
Column: pone.0200003.s006.txt--Unnamed_1104

Genes (94): HSPA4, PRODH, FASTK, PRKD1, PKLR, ZNF595, DSEL, RSKR, STOM, WWTR1, MTTP, LIAS, COL19A1, JAKMIP3, ITGA3, MSL3, RAPGEF2, DHX8, DNAJA3, TAC1, WWC1, NIPA1, VPS26C, IL18, DAB1, SYT17, ACSM2A, LRRC8C, PRDX1, TGM1, TAF12, TOMM40, CD74, STK16, ECM1, USP3, BCL2L10, CDK4, OR5AS1, ABCB4, MKKS, FGFR1, BBIP1, SCT, NRXN3, ABAT, MRGPRX1, TNPO1, SDCBP, ADRB2, CDS2, UCHL5, CAMSAP3, NUP85, TNF, TRAPPC9, MACROD2, HES1, MYLIP, NCOA2, FNDC3A, FLT4, CLTB, BSG, LNX2, PACSIN1, ACVRL1, BRINP3, WNT4, CHMP1B, AURKAIP1, TGFBR2, GRINA, PRKX, KDM5A, HEPH, IL17RE, NFKBID, TBC1D10C, AMBRA1, MICA, TP53, BMPER, DYNLL2, MYOG, ZDHHC16, MSANTD3, FCER1A, DRD1, FAM110B, TMEM65, HNRNPK, AP3B2, PRDM1
Column: pone.0200003.s006.txt--Unnamed_1105

Genes (93): RSPH9, FOXP3, NAIP, ENO2, WHRN, MACROH2A2, PAK3, DYNLL1, BBS7, RPL31, EPHA3, ERO1B, SDR16C5, CPEB1, OR7E24, ZDHHC23, UBA52, RUVBL1, ACTN2, RALGAPA2, SAFB, CCN4, VPS72, MAGI2, FGF10, YBX3, ITGB1, H3C3, FANCF, SULF2, DHX58, PARP9, GCM1, WNT4, RPS27A, PRKACG, RPS9, SNAPC5, SPCS1, SLC25A16, GPIHBP1, CXCR4, RAPGEF4, CRYM, NCF4, CBLN3, PPP6R3, TNFRSF1B, PCGF2, H2AC16, PPME1, ADA, GPR160, DEFA5, OCA2, BHMT, RNF5, NFATC2, POLR2H, ANKRD49, OR10H4, PAK1, SH3BP4, SLFN14, UCHL1, NDFIP1, RNF152, PEX14, CCDC22, GAS6, PLK1, PAXIP1, PLD6, KIR3DL2, OXA1L, IL24, LEF1, ITGA11, CYP26A1, STEAP4, ITIH6, NUP62, TLR9, PHF2, VPS18, ESR2, CALM2, PIGT, VIL1, NDUFA3, CDKN2A, NPAS3, FGF4
Column: pone.0200003.s006.txt--Unnamed_1106

Genes (95): SLC16A8, INPP4B, USP39, ECM1, MBP, NR4A2, MAP3K5, MAJIN, CSNK1G2, GK5, SPTSSB, ADAM8, PDIA4, AJUBA, LRP2, CRIPT, CDK1, FAS, STXBP6, OXT, OCSTAMP, MFNG, DPP4, OR8H1, UCHL1, EFNA3, FIG4, MYH9, PLBD1, SAR1B, CHRD, IGF1, ATP5F1C, SCO2, CAMK2G, TBC1D12, PIK3CA, H3C12, UNC5A, PADI2, ASB2, CSF1R, PFKFB1, PLA2G2F, BICD1, OR3A2, CRB2, BAX, CAPN3, BCL2, PHB1, CBX1, ARRDC4, DNMT3B, DPEP1, MMP3, CTNNB1, KCNJ4, LSM14A, EFEMP1, E2F6, NDUFA9, VPS16, DYNLL1, DLST, GRIK5, CSF1, CHMP1A, FKBP1B, S100A7, AGO1, NOSTRIN, PPP5C, AXIN1, ITIH2, SARM1, SNX33, SALL2, MUC15, ELF3, SOS2, UNC13A, OR56A3, KRAS, ARPC4, MAP3K7, CYP27B1, RAPSN, MEF2B, PPP4R2, YWHAE, HMGB3, KIF16B, RAB11FIP3, HEY2
Column: pone.0200003.s006.txt--Unnamed_1107

Genes (94): EPOR, ECRG4, RNF41, BMP6, EFNA4, INSL6, FOS, SNW1, STK38L, THY1, EFNA5, PPIB, AEN, SEC16A, GTF2A2, MSRB1, NOX1, FZR1, KCTD11, IL1B, HGF, AKR1C3, NRCAM, TOM1L1, GJA1, IL33, IGF2, CORO1A, LYN, ITGA2, GPR65, PSMC3, DDR1, DMTN, RAN, GRIN2C, OR4C5, ATR, ARF3, TIPARP, ST8SIA3, MSH3, PIK3R2, RHOA, ARF5, MRPL45, SNX18, KMT2A, KIT, CYP4A11, CRYAA, POLR3A, CREB5, FGF21, HERC2, LTA4H, PTPRO, CXADR, FADD, LRPAP1, PSMB2, ATP2B2, TBC1D21, LONRF3, MAP2K1, XYLT2, KRAS, A2M, CCL22, IGFBP2, INPP5F, PCSK4, CCL4, ARHGAP1, ATP12A, NPFFR2, RNF40, ADHFE1, CTSS, GOLPH3L, HMBS, NUCKS1, TRAPPC4, FRY, UQCRC2, WNT9B, PCGF6, PSMD1, GCDH, SLC7A11, SLC16A3, SMTN, FAF1, KRTAP4-9
Column: pone.0200003.s006.txt--Unnamed_1108

Genes (96): LSR, TRIM27, PLA2G4F, OR51V1, NFKBIE, ADORA2B, NOX1, PLAGL1, CLCF1, CBFB, AGO2, ALG9, PDE4D, IFT140, SLC3A1, VPS37B, PEX10, OR2D3, PRDX3, C1D, NPBWR1, GATA2, ARHGEF5, ISLR, ADAMTS16, THBD, DDX56, DIRAS1, XK, PSME2, SLIT2, GPR150, USP17L8, EPHB1, SLC7A4, ERG, DMTN, DNM1, SIX1, TBC1D3, HYAL2, SGF29, TRIM33, ADAM8, HNRNPA3, PAIP1, AMBP, MAP1B, XYLT1, PPP1CA, USP17L3, PDE3A, ATP2B2, GPX1, IGHMBP2, MASTL, STX3, AKAP6, HOOK3, HMGB2, WNT11, TPRN, TRIB3, CNR2, IRS1, TNKS, LAMTOR5, SDHD, NUMBL, FNTA, HRG, ZDHHC16, SLC35C1, AZU1, MYO6, TSPO, SRF, MAPK1, UCKL1, NEK6, PKIB, MYB, NDEL1, CYP2R1, SMPD2, TLR7, FGF10, IFIT5, OR4D11, MYH9, H2AB1, MICALL2, CHST5, DACH1, DDX51, STK11
Column: pone.0200003.s006.txt--Unnamed_1109

Genes (97): NOL9, NDFIP1, BANK1, MYOD1, ARHGEF15, UNC13A, STOML2, ELMO3, TREM1, DOCK3, LPCAT3, LEPR, SERINC5, MCOLN3, PDCD2, ZDHHC24, PTPRT, GLUD1, NR2E3, ANO6, HBQ1, FGG, LTA4H, CD47, CAV2, FCF1, CDH2, UROD, DUOX2, ADORA1, PIH1D1, SEC61B, CAMK2D, MC2R, CDH13, TRPS1, SHROOM1, RAB14, CCDC88A, SF3B1, KIR2DS2, IGFBP3, RBM8A, RBPJL, WWTR1, NDRG4, DCDC1, GGA3, PEX6, H3C11, STEAP2, NCKAP1L, TNF, HDAC1, PLPPR3, TXNDC2, SPG7, MDH1, IL20, SCAMP5, HOOK3, VGF, POSTN, DKK1, GBA2, TNFRSF9, MLST8, CX3CL1, CHGA, AHSG, AIRE, DNAJB5, DHFR, LRRN4, OR2B3, SYT8, KCTD4, EDEM1, MAPK1, KCNJ11, AGPAT1, PRR5L, ARHGDIA, HLX, USP44, IPO8, MTOR, GAL3ST1, CARM1, ALDOA, EVI5, ANGPT2, HBEGF, MYL2, TNFSF13, TAS2R13, C16orf89
Column: pone.0200003.s006.txt--Unnamed_1110

Genes (95): CFP, RPS4X, CAPN2, C5AR2, SIRT4, GNB4, ACVR1, DVL1, TAF3, FGF2, NLK, RHO, RETN, NME8, STAT1, AP4B1, CITED1, MRC1, PATZ1, TBC1D8B, VIL1, PTK2, DYNC2LI1, INPP5F, SMYD3, PSMB5, CCDC8, H2BW1, CSRNP3, CHD7, ARL1, CAMSAP3, ZMYND8, ACTR8, FOXJ1, CLK3, ADCY7, TNRC6A, MYBBP1A, LAX1, PSMB9, FOXF1, POU3F3, ZRANB3, EFNB2, TRIP10, UPK1B, TRIAP1, YARS2, CHMP5, HBP1, OR1B1, NPY5R, CDK7, PRKACA, AR, P2RY14, KLF5, NOS1, JPH3, SRGAP3, SLAIN2, SGK3, MPP1, CUL3, CCK, ABCF1, PGLYRP2, PARP1, TRAK1, AKAP13, TRPV4, COMT, BCL9L, TBC1D14, PLEKHB1, ATP6V0B, SSNA1, IL36RN, PSMB4, RNASEL, CACNA1C, CHST15, H3C7, SERPINE3, CCL8, CYP3A4, PIKFYVE, SSTR5, PDGFRB, KIF17, GPR156, PTEN, CARD9, FRZB
Column: pone.0200003.s006.txt--Unnamed_1111

Genes (96): RIPK1, IL25, ASAP3, MRPL54, SNAP29, HCN2, SRPK1, ABCG2, SLC44A1, RASSF2, FNBP1L, TRIM13, SOX15, JMY, VAX1, CMTM1, PTH, PEX13, RAB11FIP2, PLA2G2F, MRAP, ANAPC16, NRP1, GALR2, CHMP4A, PIP4K2A, CRYBA4, CASP8, ARHGEF26, OVOL3, SERTAD1, HSP90AA1, NPHP3, ATP5F1D, HLA-DPB1, FMOD, CSRNP2, BCL2, KRT34, DHODH, GPER1, AKAP8L, URI1, MID2, PYDC1, SETDB1, TRIP6, P2RX5, IFT70A, DDX20, VBP1, PGLYRP2, GOLGA2, TBL2, MMP8, HRG, NDUFA9, PLXNB1, NEK3, ABL1, RFTN2, ACOT7, CRIPT, TXNDC9, GNA11, GSK3B, WDFY3, EPB41, PDZD7, SERPING1, OTX2, ZMYND8, AKAP5, NOTCH2, MYB, LGR6, BEST4, FAT1, NCOA2, TSPAN6, SRPK2, XPO1, MIF, TIPE3, MED17, KRTAP5-4, BTG2, COPS3, ZGPAT, ABAT, CAMK1, BAZ1B, MAP3K12, IL6, CLDN4, KCNIP3
Column: pone.0200003.s006.txt--Unnamed_1112

Genes (95): SLC44A1, CNKSR1, ANO6, NOD1, RAB3A, RB1CC1, KAT2B, TCTN1, E2F1, IFNA6, CDC27, ATF1, SHMT1, FBLN1, GSK3B, ACTR3, SFRP4, PSEN1, EDA2R, HMGB1, OR2C3, H3C1, ACVR1B, FZD7, ADCY2, SNX20, PTCHD3, WDR46, ZGPAT, ITGB3, COL4A3, CCN1, GTPBP1, SLC10A7, KIF20B, PRICKLE4, INTS11, TBC1D30, NFKBIA, EXOSC3, DUOXA1, RASSF2, RAP1A, CTNNB1, PDE4D, ITGB1BP1, FNIP1, PML, SPART, PKN3, LPAR1, CABP7, PHOX2A, PRAMEF17, HIF1A, PSMA6, HOXB5, TNFRSF10A, CXCR3, TAF7, IL12RB1, FGD5, NCF4, PGAP2, RAB28, IGF1R, RPS6KA2, APH1B, NUP98, SHANK1, CRHBP, C3, MTM1, SLC25A15, ADAMTS14, UGT2B7, GUSB, TNFRSF25, SMPD1, UBB, DHX37, RBPJ, UQCRC1, ADCY7, EXOSC9, CEBPA, OR52E8, KRTAP4-2, ST8SIA6, LSG1, CD40LG, DNA2, GHSR, MGAM, PRDX5
Column: pone.0200003.s006.txt--Unnamed_1113

Genes (96): ZFYVE26, SLC11A2, TRAF6, GNA11, OR52E4, PIK3CA, MIGA2, GPR87, PPP1R16B, GALR1, SMARCC1, PIK3R1, HCN3, SKP2, OR6T1, CACNA2D1, CFAP20, PAXBP1, IBTK, SOX14, KATNAL2, GRK2, DLL1, BAD, LDB2, APOBEC3H, TP73, FAU, WHAMM, CNOT2, CNIH1, CYP26A1, RAPGEF3, RPH3AL, TAF8, WNK3, TRABD2A, HSPA1A, TYRO3, USP17L2, RAG1, DDX6, CAV3, PROK1, STMN3, PTGDR, LMO4, PKN1, SNRPC, CYP2R1, CEP152, ZAP70, ACTN2, UBR3, ATP6V0A1, COL6A1, CHRNB2, AKAP12, NEK5, BCAP31, CTH, PSME4, PLK2, PER1, FOLR1, GNAT3, BRSK2, FNTB, IL23A, TP53INP1, SIX3, F3, NR2F2, E2F7, GFRA3, UGT1A4, CST6, ABCA3, MT3, KIR2DS1, RAB1A, PPP1R26, ZEB1, PIP5K1A, ECT2, TLE4, MARVELD3, FXN, WNT7A, APOLD1, THBS1, TRAF2, NDNF, SNTB2, BIRC2, DDX3X
Column: pone.0200003.s006.txt--Unnamed_1114

Genes (96): BBS4, TRIM27, KAT6A, USH2A, TIRAP, MAP3K13, PRKACB, HTR3C, STOX1, WLS, NLRC4, AMACR, ENPP1, SLC38A10, TAB1, FARS2, RAB4B, H1-2, FKTN, WNT2B, TACC2, HMGB1, RPS24, PTPRC, COA8, NF1, UHRF2, PDXP, EPCAM, PROKR1, TEC, VPS9D1, RPL8, BTBD9, NEFL, LSM2, MSH5, TRIM5, MAPK14, TUFM, P2RX7, ACOT2, PLCG1, DYNC1LI2, SERPINB12, EZR, SPDEF, ARNT2, CHMP2B, B2M, SEMA6B, MFF, SNX33, PIGX, PRODH, IFNK, SULF2, THEM4, SPI1, RHBDF2, EBP, SEC14L1, OOEP, CUL1, CXCL12, JAG1, DUSP19, COPZ1, AOX1, CD276, NECTIN4, PIK3R4, GNAO1, PIP5K1A, CCNB1, PYCARD, ZP2, ECT2L, TNFRSF10A, CD24, RASGRF1, MAFF, TRIM11, ATP6V1G3, AMBP, PMP2, OR2L3, FMNL1, SQSTM1, STX2, CHN1, ARHGEF7, NUDT18, CCDC141, NUCLEOLIN, SLC17A8
Column: pone.0200003.s006.txt--Unnamed_1115

Genes (96): GPR65, PGF, PSMB7, DOK7, TMX3, EHD3, DNAJC7, PRAMEF22, ECD, OXCT2, ATOH1, SFXN3, PLAG1, WWTR1, ATP6V1H, OR10A3, GRIK1, CD44, MTMR7, GZMB, CSNK1E, THNSL1, XCL1, RNF2, IGFBP5, CORO1A, WNT3A, BIRC3, KDR, DHCR24, IL6, NUP155, HYAL3, PSMC1, NEIL1, MYO9B, ARC, TSPY4, NDNF, AKAP13, ONECUT1, IFNA21, RIPK3, NEFL, AP1S1, ATRX, TRIB3, PID1, CDC14A, CCT5, SMG8, TMCO6, MYOG, NOG, GPR142, SCARA3, IPO13, ACAA2, RAB3D, GPR78, MGMT, LSM1, LEMD2, STING1, PPARG, MAPK3, PRLHR, HAX1, SLC2A1, DOK1, PTK2B, RPS27L, RASL10A, IL33R, TOR1AIP2, CX3CR1, ZMYND11, PIGT, ZDHHC15, ALOX15B, MRPL21, WNT1, PRKAA2, SLC9A1, PDPN, MLX, KDM1A, TG, DLG4, CREG2, TNFAIP3, KDM4D, OLFM1, PLK3, EPHA3, LGMN
Column: pone.0200003.s006.txt--Unnamed_1116

Paper: PMC6049916 (part 134 of 145)
